Paper: PMC10098211
Source: Rummagene, which extracts columns of genes from supplementary tables. Genes are given as human symbols even where the study used another organism, and not in the table's order.

Column: Table_2.xlsx-Sheet1-Sample_number; Table_1.docx-1-Cytokines
Caption: MPIF-1/CCL23, SCYB16/CXCL16, SDF-1α+β/CXCL12, TARC/CCL17, TECK/CCL25, and TNF-α. Additional information on cytokines is summarized in **Table S2**  Click here for additional data file
Genes (35): CXCL5 CCL8 CCL17 CCL3 CCL7 CCL25 CXCL11 CCL11 CCL21 CXCL13 CX3CL1 IL2 CCL13 CCL27 CCL20 CXCL1 CCL26 IL6 TNF CCL22 CCL23 CXCL6 CCL24 CCL15 CCL1 CXCL10 CCL2 CXCL12 MIF CXCL2 CCL19 IL10 CXCL9 CXCL16 IL4

Column: Table_1.docx-0-Sample_ID
Caption: patients at the Shanghai Minimally Invasive Surgery Center of Ruijin Hospital for Luminex assay (**Table S1**)  Click here for additional data file
Genes (14): C7 POLR3H PLAC8 BBS9 SUPT20H C3 TBL1XR1 C12orf57 C5 C4A C2 C9 C6 NUCLEOLIN
